Gene lists read by software from the paper's tables and supplementary files (Rummagene). Names were converted to human gene symbols, whatever the organism studied; row order is not kept.

Genes (16): PLK1, IPMK, ATRX, OTULIN, MAPK8, BRAF, RIPK3, GATA3, IDH2, TNFRSF1B, ITPK1, TRIM11, MLKL, FASLG, CFLAR, TSC1
Column: Table3.xlsx-Sheet1-Necroptosis-related_genes
Caption: Click here for additional data file

Genes (67): BCL2L11, SIRT2, KLF9, PANX1, TERT, CDKN2A, ZBP1, MYCN, RIPK3, CFLAR, IDH1, TRAF2, MPG, AXL, FLT3, SQSTM1, HSPA4, TNF, TARDBP, APP, IPMK, SIRT1, TNFRSF21, TRIM11, MAPK8, SIRT3, DNMT1, TNFRSF1A, OTULIN, FADD, HAT1, MLKL, LEF1, CASP8, RIGI, ALK, IDH2, ATRX, TNFRSF1B, FAS, CD40, RNF31, STUB1, BRAF, TLR3, USP22, CYLD, RIPK1, GATA3, MAP3K7, BNIP3, STAT3, ITPK1, BCL2, ID1, FASLG, TSC1, SPATA2, EGFR, BACH2, SLC39A7, MYC, DIABLO, PLK1, HDAC9, TNFSF10, HSP90AA1
Column: Table2.xlsx-Sheet1-Genes
Caption: Click here for additional data file

Paper: PMC9532702
